Paper: PMC7920096
Gene lists read by software from the paper's tables and supplementary files (Rummagene). Names were converted to human gene symbols, whatever the organism studied; row order is not kept.

Column: fgene-12-626260.nxml--Gene
Caption: Significant associations (P > 0.05) with BMI classifications were found for 14 mtDNA variants (**Table 3**)  Mitochondrial variants associated with obesity in the Kuwaiti populationRNR1ND4ND6TPND5ND1TKND2RNR2CO2
Genes (8): C2, MT-ND1, MT-ND2, MT-ND4, MT-ND5, MT-ND6, NR4A2, TKT
